Paper: PMC12864819
Source: Rummagene, which extracts columns of genes from supplementary tables. Genes are given as human symbols even where the study used another organism, and not in the table's order.

Column: 41522_2025_897_MOESM1_ESM.docx-4-Bacteria_id_1
Genes (14): FAU, RPS16, RPS17, RPS18, RPS19, RPS20, RPS21, RPS23, RPS24, RPS25, RPS26, RPS27, RPS28, RPS29
